Paper: PMC8516894 (part 2 of 3)
Gene lists read by software from the paper's tables and supplementary files (Rummagene). Names were converted to human gene symbols, whatever the organism studied; row order is not kept.

Column: 41467_2021_26271_MOESM4_ESM.xlsx-C-gene
Caption: with respect to their adjusted p value and fold change (Methods and Supplementary Data **1**)  Supplementary Data 1
Genes (2368): A2M, AAGAB, AAMDC, ABCC4, ABCC8, ABHD17C, ABHD8, ABL1, ACAP1, ACHE, ACKR1, ACKR2, ACP1, ACP5, ACSL1, ACSL3, ACTG1, ACTL6A, ACTR1B, ACTR2, ACVR1, ACY3, ADA2, ADAM10, ADAM15, ADAM9, ADAMDEC1, ADAR, ADCY7, ADD1, ADD3, ADGRA3, ADGRE5, ADGRF1, ADGRG1, ADGRL2, ADH1B, ADH5, ADIPOR1, ADIRF, ADNP2, ADO, ADRA2C, ADSL, ADSS2, AEBP1, AGO2, AGR2, AGT, AHCTF1, AHCYL2, AHNAK, AHSA1, AICDA, AIF1, AIG1, AJUBA, AKAP1, AKNA, AKT1, ALCAM, ALDH18A1, ALDH1A1, ALDH2, ALDH3B2, ALDH7A1, ALDH9A1, ALG13, ALG6, ALKBH7, ALOX15B, ALOX5AP, AMBP, AMFR, AMIGO2, AMY2B, AMZ2, ANAPC4, ANGEL2, ANK3, ANKIB1, ANKRD13B, ANKRD17, ANKRD40, ANKRD50, ANO5, ANO6, ANOS1, ANP32A, ANXA1, ANXA3, ANXA4, ANXA7, AP1AR, AP2A2, AP3B1, AP3D1, AP3M1, APBA2, API5, APLP2, APMAP, APOBEC3C, APOBEC3G, APOC1, APOE, APOL1, APOL4, APOL6, APP, AQP1, AQP3, AQP5, AR, ARF1, ARFGEF3, ARHGAP11A, ARHGAP12, ARHGAP15, ARHGAP19, ARHGAP39, ARHGAP4, ARHGAP40, ARHGAP45, ARHGDIB, ARHGEF1, ARHGEF11, ARHGEF28, ARHGEF38, ARID5B, ARIH1, ARL1, ARL6IP1, ARL6IP6, ARL8A, ARL8B, ARPC1B, ARPC3, ARPC5, ARPP19, ARSA, ARSD, ASAH1, ASAP2, ASCL2, ASF1A, ASH2L, ASPH, ASRGL1, ATAD2, ATAD2B, ATAT1, ATF6, ATG10, ATG16L1, ATL2, ATL3, ATM, ATMIN, ATOSB, ATP13A3, ATP1A1, ATP1B1, ATP2A3, ATP2C1, ATP5F1A, ATP5F1B, ATP5F1C, ATP5F1E, ATP5MK, ATP5PB, ATP5PF, ATP6V0B, ATP6V1D, ATP6V1G1, ATP6V1H, ATP8B1, ATP9A, ATXN10, ATXN7L3B, AUTS2, AZGP1, AZIN1, B2M, B4GALNT4, B4GALT2, B4GALT5, BAALC, BAG3, BAG5, BAHD1, BAMBI, BATF, BAZ1B, BCAM, BCAR1, BCKDHB, BCL11B, BCL2L11, BCL2L13, BCOR, BCORL1, BECN1, BEST1, BEX3, BGN, BICDL2, BIN1, BIN2, BIRC3, BLMH, BLOC1S6, BMPR2, BNIP2, BNIP3L, BPNT1, BRD3, BRINP3, BRIX1, BROX, BRPF3, BRSK2, BST2, BTG1, BTG3, BUB1B, BUB3, C11orf96, C12orf60, C14orf119, C16orf54, C19orf18, C19orf33, C19orf81, C1QA, C1QB, C1QBP, C1QC, C1R, C1S, C1orf115, C1orf198, C1orf21, C2CD4A, C2CD4B, C2orf72, C3, C5orf24, C6orf141, C6orf62, CACNB4, CACNG4, CACYBP, CADM1, CADPS2, CALM1, CALM2, CALM3, CAMK2N1, CAMSAP3, CAND1, CANT1, CANX, CAP1, CAPG, CAPN13, CAPN8, CAPNS1, CAPRIN1, CARD11, CARD16, CASP2, CASP6, CASP8AP2, CASZ1, CAT, CAVIN1, CBFB, CBX1, CBX3, CBX4, CBY1, CC2D1B, CCDC152, CCDC160, CCDC6, CCDC69, CCDC80, CCDC85B, CCL17, CCL19, CCL21, CCL5, CCN2, CCNB1, CCNC, CCND2, CCNE2, CCNG2, CCNK, CCR7, CCT2, CCT3, CCT5, CCT6A, CCT8, CD14, CD151, CD164, CD2, CD24, CD247, CD27, CD3D, CD3E, CD3G, CD4, CD44, CD46, CD48, CD52, CD53, CD6, CD68, CD69, CD7, CD74, CD79A, CD81, CD8A, CD8B, CD9, CD96, CDC123, CDC16, CDC42EP1, CDC42SE1, CDC50A, CDC73, CDCA4, CDCA5, CDH1, CDH2, CDH5, CDK1, CDO1, CEACAM1, CEACAM6, CELF2, CELSR1, CELSR3, CEMIP2, CENPB, CENPF, CEP78, CEP95, CERS2, CERS6, CERT1, CETN2, CFAP298, CFD, CFDP1, CGGBP1, CGNL1, CHAMP1, CHCHD10, CHCHD2, CHD1, CHD2, CHEK2, CHGA, CHKA, CHML, CHMP1B, CHMP2B, CHMP5, CHMP7, CHP1, CHRDL1, CHST10, CHST14, CHTOP, CHUK, CIAO2A, CIAPIN1, CIDEB, CILP, CISD3, CITED2, CITED4, CKB, CKS1B, CLCN3, CLDN4, CLDN5, CLDN8, CLEC10A, CLGN, CLK2, CLTC, CLVS1, CMAS, CMPK1, CMTM4, CMTR2, CNIH4, CNN3, CNNM2, CNOT1, CNOT7, CNOT8, CNOT9, CNP, CNTD1, CNTNAP2, COA6, COG3, COL11A1, COL12A1, COL15A1, COL16A1, COL18A1, COL1A1, COL1A2, COL26A1, COL3A1, COL4A1, COL4A2, COL4A5, COL6A1, COL6A2, COL6A3, COL9A2, COMMD3, COMMD5, COMP, COMT, COP1, COPA, COPE, COPRS, COPS2, COPS5, COPS9, COQ6, COTL1, COX11, COX17, COX20, COX6A1, COX6C, COX7C, COXFA4, CP, CPD, CPE, CPNE3, CPNE5, CPNE7, CPVL, CRABP1, CRABP2, CRAT, CREB3L4, CREBBP, CRIP2, CRKL, CRNKL1, CRYZ, CSF1R, CSNK1A1, CST3, CST7, CSTF3, CTDSPL2, CTNNA1, CTNNBIP1, CTNND1, CTPS1, CTPS2, CTSB, CTSC, CTSD, CTSH, CTSS, CTSZ, CXADR, CXCL10, CXCL13, CXCL14, CXCL17, CXCL8, CXCL9, CXCR3, CXCR4, CXXC4, CYB561, CYB5B, CYBA, CYBB, CYFIP1, CYLD, CYP27A1, CYP2J2, CYRIB, CYTH4, DACH1, DAPK1, DAPK3, DARS2, DBI, DCAF12, DCBLD2, DCLK1, DCN, DCTD, DCUN1D4, DDAH1, DDIT4, DDR1, DDX46, DDX5, DDX59, DEAF1, DECR2, DEF6, DEGS1, DEPTOR, DERL3, DGCR2, DGUOK, DHCR24, DHCR7, DHRS2, DHRS7, DHX16, DHX9, DIP2B, DIPK1B, DIRAS3, DIS3, DKK1, DLG3, DLK1, DLL1, DLX1, DLX2, DLX5, DMBT1, DMD, DNA2, DNAJB14, DNAJB6, DNAJC10, DNAJC14, DNAJC15, DNAJC2, DNM1L, DNMT1, DNMT3B, DNTTIP2, DOCK1, DOCK7, DOK2, DPP3, DPP7, DPT, DPY19L3, DPY30, DPYSL5, DRC4, DSC2, DSG2, DSTN, DTL, DUSP1, DUSP10, DUSP4, DUSP6, DUT, DYNLL1, DYNLL2, DYNLT1, DYRK2, E2F6, EAPP, EBI3, EBNA1BP2, EBPL, ECE1, ECI2, ECT2, EDARADD, EDC3, EEF2K, EFNA1, EFNA4, EFNB2, EFS, EGFL7, EGLN1, EGR1, EHBP1L1, EHD2, EID1, EIF1AX, EIF2AK2, EIF2AK4, EIF2B2, EIF4A2, EIF4E, EIF4G2, EIPR1, ELAPOR1, ELAVL1, ELMO1, ELMOD2, ELN, ELOVL1, ELOVL6, EMC10, EMC2, EMC4, EMG1, EMILIN1, EMP2, EMP3, ENAH, ENG, ENOPH1, ENTPD3, ENTPD4, ENTR1, ENY2, EOMES, EP300, EPB41L5, EPCAM, EPHB3, EPPK1, EPRS1, EPS8L2, ERAL1, ERAP2, ERBB2, ERBB3, ERGIC1, ERGIC2, ERH, ERLIN2, ERMAP, ERMARD, ERMP1, ERP27, ESRP1, ESRP2, ETFA, ETNK1, ETS1, ETV1, ETV5, EVA1B, EVI2A, EVL, EXD2, EXOC5, EXOSC6, EXOSC7, EXOSC9, EXT1, EZH2, F11R, F12, FA2H, FABP4, FABP7, FADS2, FAIM2, FAM107B, FAM110C, FAM111B, FAM117A, FAM13A, FAM168B, FAM171A1, FAM199X, FAM20B, FAM20C, FAM222A, FAM222B, FAN1, FANCF, FANCL, FAR2, FASN, FASTKD2, FAU, FBLN1, FBN2, FBP1, FBXL17, FBXL20, FBXO21, FBXO28, FBXW5, FCER1G, FCGR3A, FCGRT, FCN1, FDFT1, FERMT3, FEZ2, FFAR2, FGD3, FGD6, FGFR1, FGFR3, FGFR4, FGL2, FH, FHL2, FIRRM, FKBP11, FKBP2, FKBP4, FLNA, FLVCR1, FMR1, FN1, FOS, FOXA1, FOXD1, FREM2, FRK, FSAF1, FSTL1, FTH1, FTL, FUNDC1, FUT8, FXN, FXR1, FXYD3, FXYD5, FYB1, FYN, FZD1, FZD6, FZD7, GABBR2, GABPA, GABPB1, GABRP, GADD45A, GALNS, GALNT10, GALNT12, GALNT3, GALNT6, GALNT7, GAR1, GAS6, GATAD2B, GBP4, GBP5, GCNT3, GDE1, GDF15, GDF9, GEMIN2, GFM1, GFUS, GGCT, GGH, GGPS1, GGT6, GIMAP1, GIMAP4, GIMAP6, GIMAP7, GIT1, GLCCI1, GLI4, GLO1, GLRX2, GLRX3, GLRX5, GLYATL2, GLYR1, GMCL1, GMDS, GMFG, GNAI2, GNAQ, GNAS, GNB1, GNG5, GNPAT, GNPNAT1, GOLM2, GOLPH3, GOSR1, GOT2, GPAM, GPC3, GPC4, GPCPD1, GPD2, GPNMB, GPR107, GPR160, GPR183, GPRC5B, GPSM3, GPX1, GPX4, GPX7, GRAMD4, GRB7, GRHL2, GRINA, GRN, GSDMA, GSE1, GSK3B, GSN, GSR, GSTCD, GSTK1, GSTM3, GSTP1, GTF2A2, GTF2H5, GTF2IRD1, GTF3C3, GTF3C4, GTF3C6, GTPBP6, GUCY1A1, GYPC, GZMA, GZMK, GZMM, H1-0, H1-10, H1-2, H2AC25, H2AC6, H2AZ1, H2BC21, H2BC5, H3-3B, H3C10, HACD2, HACD3, HADH, HAPLN1, HAPLN3, HARS2, HAT1, HAUS1, HAUS2, HCAR1, HCFC1, HCFC1R1, HCK, HCST, HDAC2, HDDC2, HDGF, HEBP2, HERC1, HERPUD1, HES1, HES6, HIBCH, HIF1A, HIGD1A, HINT1, HIPK2, HIRA, HK2, HLA-A, HLA-B, HLA-C, HLA-DMA, HLA-DMB, HLA-DPA1, HLA-DPB1, HLA-DQA1, HLA-DQB1, HLA-DRA, HLA-DRB1, HLA-E, HLA-F, HLCS, HMGB1, HMGB2, HMGB3, HMGCR, HMGCS1, HMGCS2, HMGN1, HMGN3, HNRNPA0, HNRNPA1, HNRNPA2B1, HNRNPA3, HNRNPAB, HNRNPC, HNRNPD, HNRNPDL, HNRNPF, HNRNPH1, HNRNPH2, HNRNPK, HNRNPLL, HNRNPM, HNRNPR, HNRNPU, HNRNPUL1, HOMER2, HOOK1, HOXB2, HOXB3, HOXB5, HOXB6, HOXC10, HOXC11, HPN, HPX, HS3ST1, HS6ST1, HSBP1, HSBP1L1, HSD17B12, HSP90AA1, HSP90AB1, HSP90B1, HSPA1A, HSPA2, HSPB8, HSPD1, HSPE1, HSPG2, HSPH1, HTATSF1, HTRA1, HVCN1, HYAL2, IARS1, IARS2, ICAM3, ICE2, ID2, IDE, IDH1, IDI1, IER3, IFI27, IFI27L2, IFI35, IFI44, IFI6, IFIT1, IFITM3, IFT25, IFT27, IGF1R, IGF2R, IGFBP3, IGFBP4, IGFBP5, IGFBP7, IGLL1, IGLL5, IGSF3, IGSF8, IGSF9, IKBKE, IKZF1, IKZF3, IL10RA, IL13RA1, IL16, IL17RD, IL17RE, IL18BP, IL21R, IL27RA, IL2RB, IL2RG, IL32, IL3RA, IL4I1, IL7R, ILF2, ILF3, IMMP1L, IMMT, ING3, INO80C, INPP4B, INPP5D, INPP5F, INSIG1, INSM1, INTS1, INTS8, IQANK1, IQCK, IRF1, IRF2BP2, IRF4, IRF6, IRF8, IRX5, ISG15, ISG20L2, ISLR, ITFG1, ITFG2, ITGA9, ITGAE, ITGAL, ITGAX, ITGB1BP1, ITGB2, ITGB4, ITGB6, ITGB7, ITM2A, ITM2C, ITPKB, ITPR3, IVD, IVNS1ABP, JADE3, JAGN1, JAK3, JARID2, JCHAIN, JKAMP, JMJD1C, JTB, JUN, KANK2, KATNA1, KAZALD1, KCNAB2, KCNJ3, KCNK1, KCNMA1, KCNMB4, KCTD12, KCTD15, KCTD2, KCTD3, KDM4A, KDM5B, KDM6A, KHDRBS1, KIAA1191, KIAA1614, KIAA1958, KIAA2013, KIF11, KIF13B, KIF16B, KIF1A, KIF2C, KIFBP, KIT, KLF13, KLF3, KLF5, KLHDC2, KLRD1, KMO, KNOP1, KNTC1, KREMEN2, KRT15, KRT18, KRT19, KRT8, KRT81, KRT86, LAG3, LAIR1, LAMA3, LAMB3, LAMP3, LAMTOR3, LAMTOR5, LANCL2, LAPTM4A, LAPTM4B, LAPTM5, LARGE2, LARP1, LARP4B, LASP1, LASP1NB, LATS1, LCK, LCMT2, LCORL, LCP2, LDHA, LDHB, LDLR, LDLRAD2, LDLRAD4, LEO1, LFNG, LGALS1, LGALS3, LGALS3BP, LGALS9, LGALSL, LHX8, LIG1, LIG3, LIMCH1, LIN7A, LIPG, LIX1L, LMAN2, LMAN2L, LMBR1, LMNA, LMNB1, LMO3, LMO4, LNPK, LPAR1, LPCAT1, LPCAT3, LPGAT1, LRATD2, LRBA, LRIG1, LRP1, LRP11, LRP8, LRRC1, LRRC15, LRRC26, LRRC40, LRRC57, LRRN1, LSM14B, LSM3, LSP1, LSR, LST1, LTAP1, LTB, LTBP1, LTBP3, LUM, LXN, LY75, LY9, LYAR, LYPD3, LYPLA1, LYPLAL1, LYRM2, LYSET, LYZ, MACROD1, MACROH2A1, MACROH2A2, MAGED1, MAGED2, MAGEF1, MAGOH, MAGOHB, MAL2, MAML1, MANSC1, MAOA, MAP2K1, MAP3K13, MAP4K1, MAP7D1, MAP9, MAPK1, MAPK13, MAPK4, MAPK8, MAPK9, MAPKAPK5, MAPRE1, MARCHF11, MARCHF5, MARCKSL1, MARK2, MARVELD2, MARVELD3, MAT2A, MATCAP2, MBNL1, MBTD1, MBTPS1, MCF2L, MCM3, MCM3AP, MCM6, MCM7, MCMBP, MCUB, MDFI, MDH1, MDK, MDM2, MDM4, MED20, MED24, MEGF10, MELK, MEST, METAP1D, METAP2, METRN, METRNL, METTL13, METTL25, METTL25B, METTL3, METTL5, MEX3A, MEX3D, MFAP1, MFAP4, MFGE8, MFSD2A, MGAM, MGAT1, MGAT4A, MGAT4B, MGP, MGST1, MIA3, MICAL1, MICOS10, MICU2, MID1IP1, MIDN, MIEN1, MINDY3, MIS18A, MISP, MKI67, MLF2, MLH3, MLLT1, MLLT11, MLLT6, MLPH, MMACHC, MME, MMP1, MMP13, MMP2, MMP3, MMP9, MNAT1, MOB1B, MON1B, MORF4L2, MOSPD3, MPC2, MPEG1, MPHOSPH6, MPV17, MPZL1, MRAP2, MRC1, MREG, MRFAP1, MRPL12, MRPL13, MRPL19, MRPL3, MRPL30, MRPL42, MRPL45, MRPS18C, MRPS35, MRPS6, MRPS9, MS4A1, MS4A6A, MSH2, MSI2, MSMB, MSMO1, MSN, MSR1, MST1R, MTA1, MTARC1, MTARC2, MTCH1, MTCL2, MTHFSD, MTMR10, MTX2, MUC1, MUC15, MUC3A, MUC6, MUCL1, MVK, MXRA8, MYADM, MYCBP, MYCL, MYCN, MYEF2, MYL12B, MYL6, MYL9, MYO10, MYO1B, MYO1F, MYO5C, MYO6, MYSM1, MZB1, N4BP3, NAA15, NADK2, NAE1, NANOS1, NAPRT, NARS1, NASP, NAT1, NAV2, NBL1, NCAPD2, NCAPG, NCBP1, NCBP2AS2, NCKAP1, NCOR2, NCSTN, NDC1, NDUFA11, NDUFA12, NDUFA13, NDUFAB1, NDUFB7, NDUFB9, NDUFS2, NDUFS5, NECTIN4, NEDD9, NEK9, NEO1, NET1, NETO2, NF1, NF2, NFATC2, NFYA, NFYB, NGDN, NGFR, NHERF1, NHSL1, NHSL2, NIF3L1, NIFK, NIPA2, NIT2, NKG7, NLRC5, NME5, NME7, NNMT, NOL11, NOL3, NOP10, NOP53, NOP9, NPC2, NPM1, NPTX2, NPW, NR2F6, NR3C1, NRIP1, NRN1, NSD1, NSD2, NSUN4, NSUN7, NT5C2, NT5DC2, NTPCR, NUCKS1, NUCLEOLIN, NUDCD1, NUDCD2, NUDT17, NUDT21, NUDT4, NUDT8, NUDT9, NUF2, NUFIP2, NUP107, NUP133, NUP155, NUP210, NUP42, NUP58, NUP85, NUP93, NUPR2, NUSAP1, NVL, NXPH1, NYNRIN, OASL, OAZ1, OBSL1, OCIAD1, OCRL, ODC1, ODF2, OLA1, ONECUT2, OPA1, OPN3, OPTN, ORC1, ORC4, ORC6, ORMDL3, P2RY8, P4HB, PABPC1, PABPC4, PACC1, PAICS, PAK6, PAN3, PAPLN, PAPSS1, PAPSS2, PARP1, PARP2, PATZ1, PAWR, PAXIP1, PBK, PBX1, PBX2, PCBD1, PCBP1, PCBP2, PCCB, PCDHB2, PCGF2, PCGF3, PCK1, PCLAF, PCMTD2, PCNA, PCOLCE, PCSK1N, PCSK7, PCYOX1, PDCD2, PDCD6, PDE10A, PDE4B, PDGFRB, PDIA3, PDIA6, PDLIM2, PDLIM3, PDLIM5, PDPN, PDS5A, PDXDC1, PEA15, PEBP1, PECAM1, PERP, PEX19, PFDN2, PFN2, PGAP3, PGK1, PGRMC1, PHB1, PHF12, PHF2, PHF20L1, PHF21B, PHF6, PHGR1, PHKA1, PHLDA2, PHYHD1, PIAS3, PIAS4, PIEZO1, PIGC, PIGH, PIGN, PIGS, PIGW, PIGX, PIK3C3, PIK3R3, PIM2, PIP, PIP4K2B, PIP4K2C, PIP5K1A, PITPNB, PKDCC, PKIA, PKM, PLA2G12A, PLA2G2D, PLA2G6, PLAAT4, PLAGL1, PLAU, PLBD2, PLCB1, PLCB4, PLCXD1, PLD3, PLD4, PLEC, PLEKHA6, PLEKHA8, PLEKHG4, PLEKHG4B, PLEKHS1, PLK2, PLOD1, PLPP2, PLPP5, PLTP, PLVAP, PLXND1, PMF1, PMPCB, PNMT, PNP, PNPLA4, PNPT1, PNRC1, POC1B, POF1B, POGK, POGZ, POLDIP2, POLG2, POLI, POLR2C, POLR2D, POLR2K, POLR3K, POM121, POM121C, PON2, PON3, POU2AF1, POU3F3, PPA2, PPARD, PPCS, PPIA, PPIB, PPIG, PPM1A, PPM1B, PPM1H, PPP1CB, PPP1R15B, PPP1R16B, PPP1R18, PPP1R1A, PPP1R3B, PPP2CB, PPP2R1A, PPP3CB, PPRC1, PPT1, PRAG1, PRAME, PRC1, PRCC, PRCP, PRDX1, PRDX3, PRDX6, PREP, PREX1, PRKAA2, PRKAB1, PRKAR1A, PRKCB, PRKCI, PRKDC, PRKRA, PRKX, PRMT2IP, PRMT6, PRNP, PROCR, PROKR1, PROM1, PROSER1, PRP4K, PRPF38A, PRPS2, PRRC1, PRRC2A, PRSS22, PRSS8, PSAP, PSMB3, PSMB4, PSMB5, PSMD10, PSMD12, PSMD14, PSMD3, PSMD4, PSMD5, PSME3, PSPC1, PSTPIP1, PTGDS, PTGES3, PTGFRN, PTH2R, PTK2, PTK2B, PTK7, PTMA, PTP4A1, PTPN7, PTPRC, PTPRE, PTPRF, PTPRK, PUM2, PUS1, PWP1, PXN, PYCR2, QDPR, QSER1, QSOX1, RAB11A, RAB15, RAB18, RAB25, RAB26, RAB27B, RAB34, RAB3GAP2, RAB5A, RABAC1, RABGAP1L, RABGGTB, RAC2, RACK1, RAD21, RAD23B, RAD51C, RAD54L, RAE1, RALGAPB, RAMP2, RAN, RANBP1, RANBP2, RANBP9, RAP1GAP, RAP1GDS1, RAP2C, RARRES1, RARRES2, RASAL3, RASD1, RASGRP1, RASSF5, RBBP7, RBBP8, RBBP9, RBFOX2, RBM14, RBM22, RBM23, RBX1, RCBTB1, RCN2, RCOR1, RCOR3, RDH10, RDH11, RDH13, RDH14, REEP5, RELB, REPS1, RERE, RGL2, RGS14, RHBDL1, RHNO1, RHOB, RHOF, RHOU, RIMKLB, RIMS1, RIN3, RMI1, RMI2, RNASE1, RNF103, RNF11, RNF135, RNF139, RNF144A, RNF152, RNF213, RNF24, RNF4, RNPEP, RNPS1, RRBP1, RREB1, RRM1, RRN3, RSF1, RTCA, RTF1, RTKN2, RTN4, RUNX1, RUNX3, RUSC1, RUVBL1, RXYLT1, RYK, S100A1, S100A10, S100A11, S100A14, S100A16, S100A4, S100A6, S100A9, S100B, S100P, SALL3, SALL4, SAMD11, SAMHD1, SANBR, SAP18, SAPCD2, SAT1, SCAF8, SCAMP4, SCD, SCGB1D2, SCGB2A2, SCP2, SCRIB, SCRN1, SCUBE3, SCYL2, SDAD1, SDC1, SDC4, SDF2, SDF4, SDHB, SDHC, SDR42E1, SDS, SEC16A, SEC23B, SELENOF, SELENOI, SELENOM, SELENOP, SELPLG, SEMA3C, SEMA4B, SEMA5A, SEPHS1, SEPHS2, SEPTIN1, SERBP1, SERF2, SERHL2, SERPINA1, SERPINB5, SERPINF1, SERPING1, SESN1, SET, SF3A3, SF3B6, SFXN2, SGPL1, SH2B3, SH2D1A, SH2D3C, SH3BGRL2, SH3BGRL3, SH3KBP1, SHANK2, SIAH1, SIDT1, SIKE1, SIM2, SIPA1L2, SIPA1L3, SIT1, SIX1, SIX2, SIX5, SKAP2, SKIC8, SKP1, SLAIN1, SLAMF7, SLAMF8, SLBP, SLC11A2, SLC12A2, SLC15A2, SLC16A3, SLC17A9, SLC19A2, SLC22A17, SLC22A23, SLC24A5, SLC25A13, SLC25A22, SLC25A3, SLC25A36, SLC25A38, SLC25A4, SLC25A44, SLC25A6, SLC28A2, SLC2A10, SLC30A9, SLC35B1, SLC35B2, SLC37A1, SLC38A1, SLC38A5, SLC39A1, SLC39A10, SLC39A4, SLC39A6, SLC39A9, SLC41A3, SLC44A2, SLC44A4, SLC4A5, SLC6A9, SLC71A2, SLC7A7, SLC7A8, SLCO2B1, SLTM, SMARCA1, SMARCC1, SMARCD1, SMC1A, SMCR8, SMG7, SMIM14, SMIM20, SMIM22, SMIM26, SMPDL3A, SMS, SNAP23, SNRPA1, SNRPB, SNRPD1, SNRPE, SNRPF, SNRPG, SNRPN, SNX1, SNX20, SNX27, SNX4, SOCS6, SOD1, SOD2, SOD3, SORD, SORT1, SOSTDC1, SOX11, SOX13, SOX2, SOX4, SOX9, SPAG5, SPARC, SPARCL1, SPDEF, SPG11, SPI1, SPIB, SPIN1, SPINT1, SPINT2, SPNS2, SPOCK2, SPOP, SPP1, SPRED2, SPRING1, SPRY1, SPRY2, SPRY4, SQLE, SRD5A3, SREBF1, SREBF2, SREK1, SRGN, SRI, SRP14, SRP19, SRP9, SRR, SRSF1, SRSF10, SRSF11, SRSF2, SRSF3, SRSF6, SRSF7, SS18, SSBP1, SSBP3, SSR1, SSR4, ST13, ST3GAL5, ST6GALNAC1, ST6GALNAC2, ST6GALNAC4, ST6GALNAC5, ST8SIA4, STAB1, STAP2, STARD10, STARD4, STARD7, STIL, STK10, STK17A, STK38L, STK39, STMN1, STMP1, STOM, STRAP, STX1A, STX3, SUB1, SUCO, SULT1E1, SUMF1, SUMO1, SUMO2, SUN1, SUPT16H, SUPT20H, SUSD3, SUZ12, SYAP1, SYNCRIP, SYT13, SYT8, TAB2, TACSTD2, TADA1, TAF11, TAF2, TAF7, TAF8, TAF9, TAGLN, TANC1, TANK, TAOK1, TAP1, TAPBP, TAPT1, TARBP1, TARDBP, TARS1, TATDN1, TBC1D10C, TBC1D15, TBC1D22B, TBC1D5, TBCA, TBCD, TBL1XR1, TBX3, TBXAS1, TC2N, TCEAL4, TCEAL9, TCERG1L, TCF12, TCF4, TCF7, TCIM, TCP1, TDG, TEAD2, TENT4A, TEP1, TET2, TEX2, TFAM, TFAP2B, TFB2M, TFCP2, TFDP1, TFF3, TFG, TFRC, TGFB1, TGFBI, TGFBR2, TGIF1, THOC7, THY1, TIA1, TIGIT, TIMM17B, TIMM23, TIMP1, TIMP2, TIPRL, TJAP1, TJP2, TLCD1, TLE1, TLE2, TLN2, TLNRD1, TLX3, TM4SF1, TM7SF3, TM9SF2, TM9SF3, TMA7, TMCC3, TMCO1, TMED2, TMED7, TMEM106B, TMEM106C, TMEM109, TMEM119, TMEM131, TMEM132A, TMEM14B, TMEM14C, TMEM150A, TMEM150C, TMEM165, TMEM176A, TMEM176B, TMEM18, TMEM230, TMEM237, TMEM254, TMEM260, TMEM263, TMEM268, TMEM33, TMEM45B, TMEM59, TMEM60, TMEM62, TMEM63A, TMEM63B, TMEM63C, TMEM69, TMEM86A, TMEM87A, TMEM87B, TMEM9, TMEM94, TMEM97, TMOD3, TMPO, TMSB10, TMSB4X, TMT1A, TMTC3, TMTC4, TNC, TNFAIP1, TNFAIP2, TNFAIP3, TNFRSF11B, TNFRSF1B, TNFRSF4, TNFSF13B, TNFSF15, TNIK, TNNI2, TNNT1, TNPO2, TNRC18, TNS2, TOB1, TOE1, TOM1L1, TOMM20, TOMM70, TOP1, TOP2B, TOX3, TOX4, TP53BP1, TP53BP2, TP53I13, TPD52, TPM1, TPM2, TPM3, TPSB2, TPT1, TRAF3IP3, TRAF4, TRAK2, TRAPPC8, TRAPPC9, TRIL, TRIM13, TRIM22, TRIM24, TRIM37, TRIM68, TRIP4, TRIP6, TRIT1, TRMT10C, TRPM2, TRRAP, TRUB1, TSC22D1, TSC22D2, TSFM, TSLIG3B, TSN, TSNAX, TSPAN1, TSPAN12, TSPAN13, TSPAN5, TSPAN6, TSPAN7, TSPAN8, TSPAN9, TSPYL1, TSPYL5, TSTD1, TSTD2, TTC19, TTC39A, TTC8, TTYH3, TUBA1B, TUBA4A, TUBB, TUBB2B, TUBGCP4, TUBGCP5, TUSC3, TUT7, TWF2, TXNDC12, TXNDC9, TXNIP, TYMP, TYMS, TYROBP, UAP1, UBA2, UBB, UBE2C, UBE2Q1, UBE2T, UBE2V2, UBE3A, UBE3C, UBQLN1, UBQLN2, UBR1, UBR7, UBXN4, UCHL3, UCK2, UGCG, UHMK1, UHRF1, UNC119, UNC13C, UNC50, UNC5C, UNK, UQCC6, UQCR10, UQCRH, UQCRHL, UQCRQ, URB1, USP1, USP10, USP21, USP22, USP37, USP39, USP40, USP53, USP8, USP9X, UTP11, UTP18, UTP20, UTP6, VANGL2, VAPA, VASN, VAV3, VBP1, VCF2, VCP, VDAC1, VDAC2, VEGFA, VEZF1, VGF, VIM, VIPR1, VIRMA, VMA12, VMA22, VOPP1, VPS28, VPS37C, VPS4B, VPS54, VRK2, VSIR, VWA1, VWF, WAPL, WASF3, WASHC5, WBP11, WDR26, WDR45B, WEE1, WIPF1, WNK1, WNK2, WNT5A, WNT7B, WTAP, WTIP, XAF1, XBP1, XCL2, XPOT, XPR1, YBX1, YBX2, YEATS4, YES1, YLPM1, YRDC, YWHAE, YWHAG, YWHAQ, YWHAZ, ZAP70, ZBED4, ZBTB18, ZBTB46, ZC2HC1A, ZC3H11A, ZC3H13, ZC3H15, ZDHHC11, ZFAND5, ZFAND6, ZFP36L1, ZFP36L2, ZFP62, ZFYVE16, ZFYVE21, ZHX1, ZHX2, ZIC2, ZMYM3, ZMYND8, ZNF106, ZNF121, ZNF146, ZNF217, ZNF22, ZNF232, ZNF24, ZNF263, ZNF274, ZNF329, ZNF33A, ZNF350, ZNF397, ZNF43, ZNF486, ZNF528, ZNF587, ZNF609, ZNF626, ZNF627, ZNF655, ZNF662, ZNF664, ZNF687, ZNF703, ZNF706, ZNF76, ZNF770, ZNF84, ZSCAN12, ZWINT, ZYX

Column: 41467_2021_26271_MOESM4_ESM.xlsx-D-gene
Caption: with respect to their adjusted p value and fold change (Methods and Supplementary Data **1**)  Supplementary Data 1
Genes (1510): AAMP, ABHD11, ABI1, ACAP1, ACE, ACLY, ACOT13, ACP1, ACSF2, ACSL1, ACTG1, ACTN4, ACTR1B, ACTR2, ACTR6, ACVRL1, ADA2, ADAMDEC1, ADAMTS1, ADAMTS15, ADCK5, ADD1, ADD3, ADGRA2, ADGRE5, ADGRG1, ADIPOR1, ADIRF, AEBP1, AFMID, AGL, AGPAT3, AGR2, AIF1L, AIFM1, AKAP1, AKNA, AKT1, ALCAM, ALDH18A1, ALKBH7, ANAPC16, ANKRD12, ANKRD13B, ANKRD36C, ANO1, ANP32A, AP1M2, AP1S1, AP2S1, APBB1IP, APEX1, APLP2, APMAP, APOC1, APOD, APOE, APOL6, APP, AQP5, ARCN1, ARF3, ARF4, ARF6, ARFIP2, ARHGAP30, ARHGAP32, ARHGAP39, ARHGAP45, ARHGDIB, ARHGEF1, ARHGEF26, ARID5A, ARL1, ARL6IP1, ARL6IP5, ARL8B, ARMCX3, ARPC1A, ARPC3, ARPP19, ARSA, ASNSD1, ASPN, ASRGL1, ASS1, ATAD2, ATF4, ATP1A1, ATP2C1, ATP5F1A, ATP5F1B, ATP5F1C, ATP5F1D, ATP5F1E, ATP5IF1, ATP5MG, ATP5MJ, ATP5MK, ATP5PD, ATP5PF, ATP6AP2, ATP6V0E2, ATP6V1C2, ATP6V1G1, ATP8A2, ATP8B2, AZGP1, AZIN1, B2M, B4GALNT2, B4GALNT4, B4GALT1, B4GALT5, BAHD1, BAMBI, BCL11B, BDH1, BEST1, BEX3, BGN, BIK, BIRC3, BLOC1S1, BLVRA, BMI1, BMP7, BNIP3, BOLA3, BRF2, BSG, BSPRY, BST2, BTF3, BTG1, C11orf24, C11orf58, C1QA, C1QB, C1QBP, C1QC, C1R, C1orf116, C2CD2L, C2orf68, C3, C8orf33, CA12, CACNG4, CALHM6, CALM2, CALML5, CAMSAP2, CAND1, CANX, CAPG, CAPS, CARD14, CASC3, CASK, CAVIN1, CBX3, CBX4, CCDC152, CCDC47, CCL19, CCL5, CCN2, CCNE2, CCNG2, CCR7, CCT3, CCT4, CCT5, CCT6A, CCT8, CD14, CD164, CD2, CD24, CD36, CD3E, CD3G, CD4, CD44, CD46, CD47, CD48, CD52, CD53, CD55, CD6, CD63, CD68, CD7, CD74, CD81, CD8A, CD9, CD99, CDC123, CDC42SE1, CDC42SE2, CDC6, CDH1, CDH3, CDK1, CDK2AP2, CDV3, CELF2, CENPA, CENPB, CEP95, CERS2, CERS6, CETN2, CGREF1, CHCHD1, CHCHD2, CHML, CHMP4B, CHP1, CHPT1, CHST10, CIAO2B, CILP, CILP2, CITED2, CKB, CKS1B, CLASRP, CLCN3, CLDN3, CLDN4, CLDN7, CLEC3A, CLK2, CLMP, CLNS1A, CLPTM1L, CLSTN1, CLTC, CLUH, CMSS1, CMTM6, CNBP, CNIH1, CNIH4, CNNM4, CNOT1, CNOT11, CNOT12, CNTNAP2, CNTRL, COA4, COA5, COL11A1, COL12A1, COL16A1, COL1A1, COL1A2, COL3A1, COL4A1, COL5A2, COL6A2, COMMD3, COMMD5, COMMD6, COMMD7, COMP, COPA, COPS6, COPS9, CORO1C, CORO7, COTL1, COX17, COX20, COX5A, COX6A1, COX6C, COX7A2L, COX7B, COX7C, CPNE7, CPSF3, CRABP1, CRABP2, CRACR2B, CREB3L4, CRIP2, CS, CSE1L, CSF1R, CSF2RB, CSNK2A1, CST3, CSTF3, CTNNA1, CTNND1, CTSB, CTSC, CTSD, CTSH, CTSS, CTSZ, CTTN, CTXN1, CUEDC1, CWC15, CXCL10, CXCL13, CXCL14, CXCL9, CYB561, CYB5A, CYBA, CYFIP1, CYLD, CYP4Z1, D2HGDH, DAG1, DAP, DAP3, DBI, DCAF13, DCAF4, DCAF8, DCD, DCTPP1, DCUN1D5, DCXR, DDB1, DDHD2, DDIT4, DDR1, DDX1, DDX21, DDX3X, DDX42, DDX5, DEF6, DEGS1, DEK, DERL1, DERL3, DGCR2, DGKA, DHCR24, DHX15, DHX40, DHX9, DIO2, DIP2A, DLD, DLG3, DLG5, DNAJA1, DNAJB6, DNAJC1, DNAJC22, DNTTIP2, DOCK2, DOHH, DPP7, DPY30, DSP, DSTN, DUSP23, DUSP5, DUT, DYNLL1, DYNLT1, E2F1, EBNA1BP2, EDN2, EEF1A2, EEF1D, EEF2, EFEMP2, EFHD1, EFNA1, EFNA3, EFNA4, EGLN3, EHBP1L1, EHD2, EI24, EIF1, EIF2D, EIF2S3, EIF3H, EIF3M, EIF4A3, EIF4B, EIF4G2, EIF4H, EIF5B, ELAPOR1, ELAVL1, ELF3, ELK4, ELMO3, ELOVL5, EMB, EMC4, EMC6, EMILIN1, EML4, EMP3, ENAH, ENG, ENTPD2, ENTR1, ENTREP3, ENY2, EPAS1, EPCAM, EPHB3, EPHB4, EPPK1, EPS8, EPS8L2, EPSTI1, ERBB2, ERBB3, ERLIN1, ERLIN2, ERP29, ESRP1, ESRP2, ESRRA, ESYT2, ETFA, ETNK2, ETS1, EVA1B, EXOSC1, EXOSC7, EZH2, F11R, FADS2, FAM110A, FAM174B, FAM234B, FAM9C, FAR2, FASN, FAT1, FBLN1, FBRSL1, FBXO11, FBXO28, FBXO32, FBXO7, FBXW9, FCGRT, FGL2, FHL2, FHOD1, FKBP1A, FKBP2, FKBP3, FKBP4, FLNB, FN1, FNBP1, FNBP1L, FOLR2, FOXA1, FOXH1, FOXK2, FRMD8, FSTL3, FTH1, FTL, FTSJ3, FUBP1, FXR1, FXR2, FXYD3, FXYD5, FYB1, FYTTD1, G3BP1, GAL, GALNT3, GALNT6, GALNT7, GAR1, GAS2L3, GAS6, GATA3, GATC, GBP1, GBP4, GBP5, GCN1, GDF9, GGCT, GGCX, GHITM, GID8, GIMAP1, GIMAP7, GLB1, GLB1L2, GLI4, GLO1, GLRX3, GLS, GLUD1, GNAI2, GNAS, GNAT3, GNB1, GNB2, GNL2, GNPNAT1, GOLGA3, GOLGA7, GOLIM4, GOLPH3, GPAT4, GPC3, GPR160, GPR183, GPRC5A, GPRC5B, GPT2, GPX1, GRB7, GRHL2, GRINA, GRN, GRSF1, GSE1, GSN, GSPT1, GSTP1, GTF2A2, GTF2IRD1, GTF3C6, GTPBP4, GUCY1A1, GUK1, GYPC, GZMK, H1-0, H2AZ1, H2BC21, H2BC9, H3-3B, HACD2, HACD3, HADH, HADHB, HDAC2, HDGF, HEBP1, HEBP2, HES1, HES4, HEXA, HIBCH, HID1, HILPDA, HINT1, HLA-A, HLA-B, HLA-C, HLA-DMA, HLA-DPA1, HLA-DPB1, HLA-DQB1, HLA-DRA, HLA-DRB1, HLA-E, HLA-F, HMGB2, HMGCS1, HMGN1, HNRNPA0, HNRNPA2B1, HNRNPA3, HNRNPAB, HNRNPC, HNRNPD, HNRNPF, HNRNPH2, HNRNPH3, HNRNPK, HNRNPM, HNRNPR, HNRNPU, HOMER2, HOOK2, HS6ST2, HSBP1, HSD17B12, HSP90AA1, HSP90AB1, HSP90B1, HSPA14, HSPA1A, HSPA1B, HSPA5, HSPA8, HSPA9, HSPB1, HSPD1, HSPE1, HSPG2, HTATSF1, HTRA1, HYOU1, IAH1, IARS1, IARS2, ID2, IDH2, IDI1, IER3, IFI16, IFI27, IFI44L, IFI6, IFITM3, IFT46, IGFBP2, IGFBP4, IGFBP7, IGSF3, IGSF8, IGSF9, IKZF3, IL10RA, IL27RA, IL2RB, IL2RG, IL32, IL7R, ILF2, ILF3, IMP3, IMPDH1, INPP5D, INTS8, IPO7, IQANK1, IRF2BP2, IRF8, IRX3, IRX5, ISG15, ISG20L2, IST1, ITGAX, ITGB1BP1, ITGB2, ITGB5, ITGB6, ITM2A, ITM2B, JAK3, JTB, JUN, JUP, KCNK1, KCTD12, KCTD2, KDM2A, KDM4B, KDM5B, KHDC4, KIF22, KIF5B, KLHDC2, KMT2E, KRT15, KRT18, KRT19, KRT7, KTN1, LAGE3, LAIR1, LAMP2, LAMTOR1, LAMTOR4, LAMTOR5, LAP3, LAPTM4A, LAPTM4B, LAPTM5, LARGE2, LBH, LBHD1, LCK, LCP1, LCP2, LDHA, LDHB, LDLR, LDOC1, LGALS1, LGALS3, LIG3, LIMD2, LINGO1, LLGL2, LMNB2, LMTK3, LNPEP, LPCAT1, LRATD2, LRP1, LRPPRC, LRRC15, LRRC26, LRRC75A, LSM1, LSM3, LSM7, LSM8, LSP1, LSR, LSS, LTAP1, LTB, LUM, LY75, LYZ, MACROD1, MACROH2A1, MAEA, MAFB, MAGED1, MAGED2, MAGEF1, MAGOH, MAGT1, MAL2, MAP1LC3B, MAP2K7, MAP7D1, MAPK15, MAPKAPK2, MARCHF5, MARCHF6, MARCKS, MARCKSL1, MARK2, MAT2A, MBP, MCCC2, MCM3, MCM3AP, MCM6, MCM7, MCMBP, MCRIP2, MDH1, MESP1, MEST, METAP1, METRN, METTL3, METTL5, MEX3A, MEX3D, MFGE8, MFSD2A, MFSD2B, MFSD6, MGAT1, MGAT4A, MGP, MGST1, MGST3, MICOS13, MID1IP1, MIEN1, MIF4GD, MKKS, MLF2, MLPH, MMAB, MMACHC, MMP1, MMP11, MMP14, MMP9, MOB1A, MOGS, MORF4L2, MPC2, MRFAP1, MRFAP1L1, MROH6, MRPL13, MRPL16, MRPL19, MRPL20, MRPL21, MRPL3, MRPL30, MRPL33, MRPL4, MRPL47, MRPL51, MRPL58, MRPS16, MRPS23, MRPS26, MRPS33, MRPS35, MRPS5, MRPS9, MS4A1, MSH2, MSH6, MSI2, MSL1, MSMO1, MSN, MT2A, MTA1, MTA3, MTCH2, MTDH, MTHFD2, MTLN, MTMR11, MTPN, MUC1, MUC6, MUCL1, MUS81, MVP, MXI1, MXRA8, MYBPC1, MYC, MYL12B, MYL5, MYL9, MYO10, MYO19, MYO1B, MZB1, MZT2B, NAA20, NAA50, NACA, NADK2, NAE1, NAGLU, NANOS1, NAP1L4, NASP, NBL1, NCAPD3, NCBP2, NCBP2AS2, NCK2, NCKAP1, NCOR2, NCSTN, NDRG1, NDUFA1, NDUFA13, NDUFA6, NDUFA8, NDUFAB1, NDUFAF6, NDUFAF8, NDUFB2, NDUFB3, NDUFB4, NDUFB6, NDUFB7, NDUFB9, NDUFC1, NDUFC2, NEBL, NECAB3, NECAP2, NECTIN1, NECTIN4, NELFA, NELFCD, NELL2, NET1, NHERF1, NHSL3, NIFK, NIT2, NKX2-2, NLRP1, NME1, NMRAL1, NNMT, NOL7, NOLC1, NOP10, NOP53, NOP56, NOPCHAP1, NOTCH3, NPC2, NPDC1, NPM1, NPM3, NPNT, NQO1, NR2F6, NR3C1, NSD3, NSMCE2, NSMF, NSUN2, NTHL1, NTN4, NUCKS1, NUCLEOLIN, NUDCD1, NUDT5, NUP210, NUP85, NUSAP1, OAT, OAZ1, OBP2B, OBSL1, OCIAD1, OCIAD2, ODC1, OLA1, OPLAH, ORMDL1, OSGEPL1, OXA1L, PABPC1, PACSIN2, PAG1, PAICS, PALLD, PALMD, PARD3, PARL, PARP1, PARP14, PBX1, PCBD1, PCBP1, PCBP2, PCCB, PCGF1, PCNA, PCNP, PCNT, PCOLCE, PCSK7, PDAP1, PDCD5, PDCD6, PDCD6IP, PDCL3, PDIA3, PDIA4, PDIA6, PDLIM1, PDRG1, PDS5A, PEBP1, PERP, PEX19, PFDN2, PFKFB3, PFKL, PFKP, PFN1, PGAP3, PGK1, PGRMC1, PGRMC2, PHB1, PHETA1, PHLDA2, PI4KB, PIK3R1, PIN4, PIP, PISD, PKM, PKP3, PLA2G2D, PLAAT3, PLAAT4, PLCB3, PLCB4, PLD3, PLEC, PLEKHA2, PLEKHF2, PLEKHO1, PLPBP, PLPP2, PLPP4, PLPP5, PLSCR1, PLVAP, PLXNA3, PLXNB1, PLXNB2, PMPCB, PMS1, PNMT, PNN, PNRC1, PODXL2, POFUT2, POLDIP2, POLE, POLR2G, POLR2H, POLR2K, POMP, POP7, PPA1, PPA2, PPAN, PPIB, PPIF, PPP1CB, PPP1R14B, PPP1R16A, PPP1R1A, PPP1R1B, PPP3CC, PPP6R3, PRCC, PRDX1, PRDX3, PREB, PRELID3B, PREX1, PRKCD, PRLR, PRMT2, PRMT5, PROM1, PROM2, PRR15L, PRR36, PRR7, PRRC2A, PRXL2A, PSAP, PSMA1, PSMA4, PSMB2, PSMB4, PSMB5, PSMD3, PSMD6, PSTPIP1, PTGDS, PTGES3, PTK2, PTK7, PTMA, PTP4A2, PTPN22, PTPRC, PTPRF, PTRH2, PTTG1IP, PUM2, PUS1, PXDN, PXN, PYCR3, PYGO2, RAB10, RAB11A, RAB11FIP1, RAB1A, RAB25, RAB29, RAB5A, RAB5B, RAB6A, RAB7A, RAB8B, RABAC1, RAC2, RAC3, RAD21, RAD23B, RAD51C, RAE1, RAN, RANBP1, RANBP2, RAP1A, RARA, RARRES2, RASGRP1, RASSF5, RASSF7, RBIS, RBM17, RBM3, RBM38, RBM47, RBP1, RBX1, RCC2, RCN1, RCN2, RCOR2, REEP3, REEP5, REPIN1, RESF1, REV1, REXO2, RHOB, RHPN1, RIMKLB, RIT1, RNASE1, RNF149, RNF181, RNF213, RNF7, RNPEPL1, RRM1, RRM2, RRP7A, RTL8A, RTL8B, RTN3, RTN4, RTRAF, RUSC1, S100A10, S100A11, S100A14, S100A16, S100A4, S100A6, S100A8, S100P, SACK1D, SAMD1, SAMD9, SAPCD2, SAR1A, SARAF, SAT1, SCAND1, SCARB2, SCCPDH, SCD, SCGB1D2, SCGB2A1, SCGB2A2, SCGB3A1, SCOC, SCPEP1, SCUBE3, SCX, SCYL2, SDC1, SDC4, SDHC, SEC11A, SEC14L2, SEC16A, SEC61B, SEC61G, SELENOH, SELENOM, SELENON, SELENOO, SELENOP, SELENOS, SEMA3C, SEMA4B, SEMA4C, SEPHS1, SEPHS2, SEPTIN6, SEPTIN9, SERBP1, SERF2, SERP1, SERPINA1, SERPINF1, SERPINI1, SETD6, SF3B2, SF3B6, SFRP2, SFRP4, SFXN4, SH2D1A, SH3BGRL, SH3BGRL3, SH3BP4, SH3GLB2, SH3KBP1, SHB, SHISA2, SHMT2, SHROOM1, SHTN1, SKP1, SLBP, SLC16A3, SLC25A10, SLC25A11, SLC25A39, SLC25A4, SLC25A5, SLC25A6, SLC2A4RG, SLC35B2, SLC38A1, SLC38A2, SLC39A1, SLC39A4, SLC40A1, SLC44A4, SLC5A1, SLC6A8, SLC7A5, SLC7A8, SLCO2B1, SLIRP, SMARCA4, SMARCC1, SMC4, SMCHD1, SMIM14, SMIM26, SMIM7, SMS, SNCG, SND1, SNRNP200, SNRPA1, SNRPB, SNRPB2, SNRPD1, SNRPD3, SNRPF, SNRPG, SNX4, SNX5, SOD1, SORT1, SOWAHC, SOX11, SOX4, SOX9, SP6, SPARC, SPATA13, SPATC1L, SPCS1, SPDEF, SPEG, SPG21, SPINT1, SPINT2, SPOCK2, SPPL3, SPTSSA, SPTSSB, SQLE, SRD5A3, SREBF1, SREBF2, SRGN, SRM, SRP14, SRP9, SRPRA, SRSF1, SRSF2, SRSF3, SRSF7, SRSF9, SSB, SSBP1, SSR4, ST3GAL4, STAB1, STAC2, STARD7, STAT1, STAU1, STEAP3, STMN1, STMP1, STRAP, STT3B, SUB1, SUCLG1, SUMF1, SUMO1, SUMO2, SUMO3, SUPT16H, SUSD2, SYAP1, SYCP3, SYPL1, SYT7, TACO1, TACSTD2, TAF15, TAF1D, TAGLN, TAGLN2, TALDO1, TAP1, TAP2, TAPBP, TARS1, TATDN1, TBC1D10C, TBC1D7, TBC1D9, TBCA, TBL1XR1, TCEA3, TCEAL4, TCF3, TCF7, TCP1, TESMIN, TFAP2B, TFG, TFRC, TGFB1, TGM2, THBS1, THBS2, THOC7, THOP1, THRSP, THY1, TIMCC, TIMM17A, TIMM17B, TIMM23, TIMM44, TIMP1, TJP3, TK1, TLNRD1, TM4SF1, TM9SF2, TM9SF3, TMA7, TMBIM6, TMC8, TMEM106C, TMEM119, TMEM123, TMEM14A, TMEM14C, TMEM164, TMEM165, TMEM168, TMEM18, TMEM25, TMEM258, TMEM263, TMEM43, TMEM45A, TMEM63B, TMEM65, TMEM87A, TMEM9, TMEM97, TMUB1, TNFRSF1B, TNFSF13B, TNPO2, TOB1, TOM1L1, TOMM20, TOMM40, TOMM70, TP53INP1, TPD52, TPM1, TPM2, TPM3, TPRKB, TPT1, TPX2, TRA2B, TRAF3IP3, TRAPPC4, TRIM24, TRIM29, TRIM59, TRIP6, TRMT10C, TRMT112, TRPS1, TSFM, TSN, TSPAN13, TSPAN3, TSPAN4, TSPYL5, TSTD1, TTC39A, TUBA1B, TUBA1C, TXN, TXNDC17, TXNDC9, TXNIP, TXNL1, TXNL4A, TYMP, TYROBP, UAP1, UBE2E1, UBE2G2, UBE2H, UBE2M, UBE2T, UBE2V2, UBR5, UBXN11, UCK2, UGDH, ULK1, UNC50, UPF1, UQCR10, UQCRB, UQCRC1, UQCRH, UQCRQ, USP21, USP22, UTP20, UXS1, VAPA, VAV2, VAV3, VCAM1, VDAC1, VEGFA, VEZT, VGLL4, VIM, VMP1, VPS26A, VPS28, VPS29, VPS35, VSIR, VTCN1, VWF, WARS1, WASHC3, WASL, WDR26, WDR45B, WDR5, WDR75, WEE1, WIPF1, WIZ, WWC1, WWC3, XAF1, XBP1, XRCC5, XYLT2, YME1L1, YTHDF1, YWHAE, YWHAG, YWHAQ, YWHAZ, ZFAND5, ZFP36L1, ZFTRAF1, ZMIZ1, ZNF33A, ZNF467, ZNF703, ZNF706, ZNF768, ZNF777, ZNHIT2, ZNHIT3, ZNRF1
